Paper: PMC4919381
Gene lists read by software from the paper's tables and supplementary files (Rummagene). Names were converted to human gene symbols, whatever the organism studied; row order is not kept.

Column: 12015_2016_Article_9662.nxml--Unnamed_0
Caption: analysis. LiPSC-ER2.2 and LiPSC-GR1.1 exhibited detectable expression of 121 and 120 genes respectively (Table **11**)  Summary of imprinted genes identified by WGSAllelic depthABCC9ABCG8ACDADAMTS16AIM1ALDH1L1ANO1APBA1ATP10AB4GALNT4BLCAPBMP8BBTNL2C10orf91C20orf20C9orf116C9orf85CCDC85ACDH18CDK4CDKN1CCHMP2ACHST8COL9A3CPA4CSF2CYP1B1DDCDGCR6DGCR6LDIRAS3DLGAP2DLK1DLX5DNMT1DVL1E2F7EGFL7EVX1FAM50BFBRSL1FERMT2FGFRL1FOXF1FOXG1FUCA1GAREMGATA3GDAP1L1GFI1GLI3GLIS3GNASGPTGRB10H19HOXA11HOXA2HOXA3HOXA4HOXA5HOXB2HOXB3HOXC4HOXC9HSPA6HYMAIIFITM1IGF2ISM1KBTBD3KCNK9KCNQ1KCNQ1DNKLF14L3MBTLLDB1LILRB4LIN28BLMX1BLRRTM1LY6DMAGEL2MAGI2MEG3MEG8MESTMESTIT1MIMT1MYEOV2MZF1NAA60NAP1L5NDNNKAIN3NKX6-2NLRP2NPAP1NTMOBSCNOR11L1OSBPL5OTX1PAOXPEG10PEG3PEX10PHLDA2PHPT1PLAGL1PPAP2CPPP1R9APRDM16PTPN14PURGPYY2RAB1BRB1RBP5RPL22RTL1SALL1SGCESGK2SIM2SLC22A18SLC22A18ASSLC22A2SLC22A3SLC26A10SLC4A2SNRPNSNURFSOX8SPON2TCEB3CTFPI2TIGD1TMEM52TMEM60TP73TSHZ3UBE3AVAX2VENTXWT1ZC3H12CZDBF2ZFATZFAT-AS1ZFP36L2ZIC1ZIM2ZNF225ZNF229ZNF264ZNF597
Genes (20): PPP2R3B TP53TG3B NELL1 DUSP22 PLEKHA5 CSRNP3 CRIPTO GOLGA8A TP53TG3 SLC6A5 NAV2 GNAS DBX1 STK26 TTC21B GALNT3 HTATIP2 SCN2A GOLGA8B PRMT3

Column: 12015_2016_Article_9662.nxml--Imprinted_genes
Genes (143): DNMT1 E2F7 OR11L1 ZNF597 B4GALNT4 SNRPN EGFL7 DGCR6 HSPA6 MZF1 ZDBF2 BMP8B ZIC1 MAGEL2 NKX6-2 CHST8 NTM PEX10 ATP10A DIRAS3 KLF14 SLC22A2 FGFRL1 BTNL2 PEG3 CDK4 WT1 PHPT1 FBRSL1 TSHZ3 BLCAP TFPI2 ZNF229 SIM2 CHMP2A RTL1 CPA4 GFI1 TP73 FERMT2 COL9A3 VENTX KCNQ1 RPL22 FAM50B PIERCE1 DGCR6L ZFAT SGCE TMEM60 DDC HOXA5 ZIM2 PEG10 HOXA11 LIN28B ANO1 HOXA3 ALDH1L1 RB1 DLGAP2 FOXG1 CCDC85A APBA1 HOXA4 HOXC4 PPP1R9A NPAP1 SGK2 CYP1B1 NLRP2 DVL1 HOXA2 MRGBP LDB1 SALL1 ABCG8 KCNK9 L3MBTL1 SLC67A1 NAA60 GLIS3 RAB1B CDH18 FUCA1 CDKN1C ZFP36L2 NKAIN3 SNURF OSBPL5 HOXB3 UBE3A TIGD1 EVX1 LILRB4 MEST NAP1L5 ZNF264 ABCC9 DLX5 NDN ADAMTS16 C9orf85 IFITM1 FOXF1 PHLDA2 HOXB2 ISM1 COPS9 GDAP1L1 GLI3 DLK1 ZNF225 PURG MAGI2 LY6D PRDM16 GATA3 OTX1 IGF2 ACD OBSCN VAX2 PTPN14 KBTBD3 LMX1B PAOX SLC4A2 CSF2 SOX8 SLC22A3 SPON2 PLAGL1 HOXC9 PLPP2 LRRTM1 GAREM1 GNAS ZC3H12C TMEM52 RBP5 GRB10 GPT

Column: 12015_2016_9662_MOESM1_ESM.xlsx-Cell_Cycle-Genes_associated_with_Cell_Cycle
Caption: Growth Factor Receptors (GFR) between iPSC line ER2.2 and GR1.1. Our results (Supplemental Table **4**)  (XLSX 69 kb)
Genes (154): ANAPC10 TP53 EP300 CDC6 YWHAH CDC7 BRCA1 CDK5RAP1 ANAPC7 CDK4 PKMYT1 RBX1 CDC45 MDM2 ATM CDKN2B CREBBP CDC25B GTF2H1 PTTG2 CDC20 RAD1 DIRAS3 CDKN2D SMC1A YWHAE CCNH CDC14B MAD2L2 RAD51 CCNG1 CDK6 PRKDC CDKN3 ANAPC2 CCNT2 PCNA CDC16 TGFB1 RB1 MAD1L1 ANAPC4 CDC27 TGFB2 CDC26 HERC5 MCM2 BUB3 BRCA2 TFDP2 CDK2 CCND3 GTSE1 ANAPC11 BIRC5 CCNF PTTG1 RBL1 CDK5R1 CCNG2 KPNA2 TGFB3 ORC1 MKI67 HDAC1 MCM7 MRE11 YWHAZ CDC14A BUB1B SMAD4 RAD9A SFN CCNT1 RAD17 FZR1 DNM2 RBBP8 RPA3 SKP2 CHEK2 CKS2 YWHAQ MNAT1 CDC34 CHEK1 E2F3 ORC3 CCNC CUL3 CDC25C DBF4 CKS1B BAX PLK1 ABL1 E2F2 ORC5 ORC2 GADD45G HUS1 CCNA2 KNTC1 BCL2 MCM4 ORC4 CDKN1A CDK7 GADD45A SMC1B CCNB2 CDKN2A HDAC2 CDKN2C SMAD3 E2F1 GSK3B SMAD2 BCCIP YWHAG CDC25A MCM5 CCND2 NBN SKP1 SUMO1 TFDP1 WEE1 ESPL1 CUL2 YWHAB ANAPC5 BUB1 CCNA1 CUL1 RBL2 SERTAD1 CDK8 CCNB1 MCM6 CCNB3 CDKN1C ORC6 CDKN1B MAD2L1 E2F4 DDX11 ATR UBA1 MCM3 CDC23 CCND1 CCNE2 CCNE1

Column: 12015_2016_9662_MOESM1_ESM.xlsx-TF-Genes_associated_with_Transcription_factors_TF
Caption: Growth Factor Receptors (GFR) between iPSC line ER2.2 and GR1.1. Our results (Supplemental Table **4**)  (XLSX 69 kb)
Genes (1565): TGIF2LY CREG1 DPF3 RBBP4 CALR ETV6 MED4 PURB HSF2 ZNF501 TFEC MYCT1 ZNF141 NR1H3 PHF13 TTF1 DYNLT2 ATOH1 AGO2 SLIT2 FOXR2 ZNF236 ITGB3BP EIF2A NR1H2 MYCL GLI1 EP300 HAND2 CDK7 NIFK SOX8 SF1 FOXP3 ZNF22 ARX RAX ELAVL4 ALX4 DEDD SP1 SLITRK2 GTF2H4 NEUROG1 ITGB4 MIS18BP1 EDF1 FOXR1 AKNA PGBD1 YY1 TCF7 MORF4L1 TAF12 FOXD1 DLX4 VDR PHOX2B HNF1B HEXIM1 HOXD12 NR2C2AP ATRX ZNF444 TIAL1 EPC1 ZNF544 TCF7L2 NFE2L3 POU3F4 EIF4EBP1 HDAC2 SMARCB1 FOXJ3 HOXA2 MED14 PAXBP1 ZNF747 ZNF177 KLF4 BARX2 ZNF274 ZHX1 MYT1L ATF3 ELOA ZRANB2 TAF1B ILF2 LHX8 TFE3 BZW2 ESR2 HOXA13 PBXIP1 GTF2A2 ETV1 IFI16 NFKB2 RUVBL1 NSD1 ZNF597 BAZ1A LBX1 GLIPR1 OLIG2 ASCL1 MITF HOXA3 SUB1 ZNF91 FOXH1 ZNF445 PTGER3 ATF7IP E2F5 HOXD9 SMARCA1 SIRT7 SRGAP1 EZH2 SP7 SP2 OMG ELOA2 RARG GPS2 KEAP1 TERF2IP NCOA2 PBX1 BAZ1B PHF2 L3MBTL2 CRIPTO OR2H2 ZNF688 HMG20B BACH2 NR1D1 NRIP1 RNF4 CLOCK ZFP37 PER3 FLI1 KDM4A PGRMC2 POLR2K DDX54 ZBTB45 MNAT1 FJX1 NHLH1 MCM2 CXXC1 JRK TBPL2 MEIS1 TRIM10 SRSF2 IRF5 HOXA1 ZBTB9 ZMIZ2 EYA3 RYBP EIF4A2 HOXD1 RARB POLR1D IRX4 CHD5 MTA1 ETS2 TGIF2 SOX9 FOXC1 SLITRK6 HSF1 TLX3 ATF4 HCFC2 HES4 NKX2-5 SFMBT1 ABT1 FOSL2 ZNF155 NFAT5 SRA1 HOXC9 FBXW7 ARID1B ZNF256 SMAD2 PPARA SMAD4 MAFB CITED4 ZBTB18 VPS72 ZSCAN31 PHF7 CNBP CBFA2T2 EIF5A2 KAT2B PLAG1 NFKBIE DPF1 ZNF317 EIF5 FOXP1 POLR3C OLIG3 IRX3 ARID1A SP8 POU2AF1 RFX2 ZNF566 NR4A2 EIF4EBP2 OTX2 ZNF567 PROX1 TCEA1 CEBPB SPI1 MTPN TAF1A PITX3 EEF1A2 TNXB L3MBTL4 GATAD2B PCGF6 AATF NR2E3 TRERF1 MAML1 RUNX1T1 STAT6 TBX4 NEUROG3 RBM14 HIPK4 ZNF217 POLR2B KAT8 ECD ARNT SSBP3 TWIST1 SATB1 ZIC1 SETD7 IRF3 SIX5 PPARG ONECUT2 SCML1 PBX4 TRIM32 BOLA1 OPTN PGR HMG20A NEUROD6 HDAC3 EGR1 NR2E1 MORF4L2 CARM1 HOXD10 NSD2 ZDHHC15 CEBPG NFYC ESRRG PHTF1 TRIM27 NUP62 NR1H4 SALL1 MXD1 YBX1 KLF12 RBPJ GTF2E1 HNF1A TBPL1 ZNF354A THRAP3 FOS NRBP2 HSFX1 MAFG HSF5 ATOH7 BICD2 SMAD1 PLAGL1 ASCL3 FOXC2 POU4F3 THRB SALL3 LRRFIP1 NR1I3 POLR2L NCOA4 SMAD5 ZNF71 IRX1 CALCOCO1 TBR1 PBX2 ID4 MNT LZTR1 DEDD2 TLE1 ZNF32 LIN28B POLR2I PKNOX2 IRF8 UBE2W TRAPPC2 HIC1 FOXL2 SPDEF LMO4 ZFPM2 ATF7IP2 ZDHHC21 E2F6 ZNF785 NR0B1 HMGN2 PKNOX1 PRMT1 TAF5 MYOD1 GTF3C4 NRF1 RERE MNX1 DMRT3 NCOR1 EED GTF2IRD2 CBX3 OLIG1 ELOC IRX5 TDP2 HDAC11 ESRRB UBXN4 NCOA5 RXRB GTF3A GAS7 ID3 HSBP1 CITED2 GFI1 ZNF606 ZNF282 CAMKK2 HOXD3 MTF1 NANOS1 CEBPA MAML3 TERT CERS3 TFCP2L1 KLF7 NHLH2 ZNF41 RHOH ZNF875 NR2F1 SMAD7 SOX7 LMO1 DLX3 HOXC8 EIF4G2 SMARCAL1 RELA APBB1 BTG2 NFKBIB PHF1 ORC2 ZNF132 YAF2 BMAL1 NCOA3 EPAS1 BRD7 PCDH1 VAX2 MYRF ZBTB22 BCAT1 EHF SLC26A3 TRIM28 TCERG1 CEBPE FHL2 ZNF551 FHL3 NPAS1 MEF2A RRN3 HIPK3 NFRKB EEF1D MYB SOX18 ZNF268 SCML2 RPS6KA3 GTF2H2 ZNF165 E2F1 TIGD1 APEX1 NFIX EIF2B2 DUX1 EIF2AK3 PPP2CA DNMT3A RBPJL GABPB2 RFX3 TARDBP TCF20 DDIT3 MGA EGR3 YBX3 PIAS1 FMNL2 ADNP TFAP2E TBX19 ZNF396 MED6 ZNF200 CBX7 CREB1 FOXD4L1 SOX21 TAF9 DIAPH2 VSX1 EYA2 WRN PER1 HOXC5 MYT1 SERTAD2 PIAS4 XAB2 TULP3 HOXC12 STAT4 TFDP2 HNF4A HNF4G EIF3K EGR4 LHX9 GLYCTK ZNF45 POU3F1 ZHX2 SIRT3 DAB2IP E4F1 HMX1 ETV4 TEAD3 ZNF287 EHMT2 NPAS3 THRSP FOXN3 EVX1 NR6A1 MKX KLF5 NKX3-2 HDAC6 CD80 ZHX3 GFI1B CHD7 NRBF2 PBX3 ELAVL3 CUX1 MAFA CRX TBX22 TRIM16 GTF3C2 EMX1 HOXD4 ZNF488 DIDO1 DUX5 SMARCA4 MAX DAPK3 ZNF134 FOXF1 SLITRK3 ZNF219 AFF1 DLX2 SAP30 SREBF1 NR5A1 BRF1 SRGAP2 ZNF677 SREBF2 SSRP1 ZFP36L2 ATF2 ZNF398 DUX4 DNMT1 ZNF239 RFX5 PRDM1 TCEAL1 UHRF1 STAT1 CTNNB1 FOXE3 HOXA10 ETFA HELT MAF ZNF212 ZNF580 CHURC1 MAML2 MXI1 HOXB6 DLX1 NRIP2 NRBP1 POLR1E ZNF707 HDAC9 FUS MED24 ZNF345 ZBTB21 CIITA ZNF331 TFAM BTAF1 MLLT10 ZFPL1 EEF1A1 ZNF397 ZEB1 GTF2A1 ATOH8 SETDB1 IRF6 SOX11 ELF4 NR1I2 SMAD6 NFYA ENPP2 SOX30 CDX4 GATA6 ZNF417 FOXP4 EHMT1 PNN GTF2H1 AEBP1 EXTL1 PARD6A TBX18 PRDM14 NRIP3 PMF1 EEF2 HMGN1 ETV7 GTF3C5 NMI HR GTF2H3 HOXB5 MED17 TCF19 PIAS3 TFB1M PNRC2 TEAD4 MPPED1 MOS MTERF1 DIAPH1 VAX1 MBD2 KAT6B ELK3 JUND SSB DMAP1 SCMH1 TOX HDAC4 NCOA1 MED7 PPP5C ZNF154 REL UBE2K ZNF16 HOXC4 PRDM2 ERF FOXQ1 NR2C1 TAF1 ISL1 TGIF1 MBD3 FOXA1 MLLT1 CREBBP PBRM1 TTF2 ZNF483 AIRE ING5 PROP1 CBX4 SIM2 ZNF555 CNOT3 MSX2 EIF4B CXXC5 ALX1 FOXA3 SOX4 MXD4 SNAI1 NKX6-1 SLITRK1 TERF1 BMI1 RXRA AGO1 ZNF136 KLF2 CHD8 ETS1 RIOX2 TCF15 ZNF764 TAF2 IRF1 JUNB CREB3L1 SLIT3 BZW1 HOXB4 TCEANC2 SP6 ZBTB38 SOX3 MEF2B UBTF GLI3 TSFM SUZ12 ISL2 TGFB1I1 HIRA ZKSCAN1 HOXA7 ELF5 ZNF169 USP49 TGFB1 POLR3K CEBPZ LIN28A SNF8 NFATC2 TBX5 SMAD9 EYA1 VHL CHD3 ZIM2 FOXO4 ARNT2 CTCF ZNF23 BARX1 PAX9 ELAVL1 ELP1 ZNF490 TBX6 MYCN ASCC3 TSC22D4 KLF9 MXD3 DEAF1 EIF2B4 FOXE1 KMT2A MLXIPL HTATIP2 XBP1 JUN CREB3 LHX1 AURKB EWSR1 NR2C2 CBL ZNF43 NT5C3A SMARCC1 HDAC7 HMGB1 BTF3 DMRT2 PSMC5 PURA TAF11 ING1 BARHL1 ZNF2 GTF2E2 POLR3F DRG1 IRF4 PTF1A RAB1B EIF5B GATA3 LMX1A GBX2 FOXO3 INPPL1 TFAP2B PDX1 NPM1 ESRRA PPARD KLF13 ZBTB16 ERCC5 ZDHHC18 ST18 MEF2C NFIA SLC34A3 LZTS1 SUPT6H CBX1 BHLHE40 PAX2 ECSIT BICC1 TSC22D3 HMGA1 MAFK MAFF PRDM4 TAF10 SMARCE1 NEUROG2 MED16 ALX3 DACH2 SP3 MIXL1 GTF2IRD1 ELK1 TAF6 PEG3 UBE3A RNPS1 KHDRBS1 EEF1E1 PAWR SOX14 HEY1 FUBP1 TET1 TCERG1L ZNF148 MECOM SUV39H1 ZNF70 RARA CREB3L4 ZFP64 DMRTC1 UBE2B ZSCAN9 TLX1 PHC3 MSX1 RUNX3 INO80 HOPX MSL3 MCM5 ZNF140 TRIM29 TULP4 HOXB8 NAB2 RFX4 RPS6KA5 CCNH LLGL1 HCFC1 TBX20 SNAI3 FOXD2 EID2 DACH1 HDAC8 HOXC6 CHD2 MASP2 PHOX2A CAPN15 ZSCAN25 GATA1 ZNF573 NCOA6 EIF2B3 LHX6 TRIP4 ZNF10 CIAO1 MYF5 UTF1 SIX4 ZNF577 THRA ARID3A CRK DEK RNF2 ZNF197 SLC4A10 DBP NKX6-3 TRAK1 FOXI1 EIF4E SLIT1 FHL1 MED30 ZDHHC5 ZDHHC7 VGLL1 HLF TFAP4 HOXB13 RUVBL2 BRD8 LYL1 NFKBIL1 SCAND1 SMYD3 HIPK2 TBX21 SUV39H2 KAT6A GPC5 FOXL1 MYEF2 NFX1 RCAN1 RBL2 TFCP2 MBD1 PAX1 PITX2 ZNF395 RORA POU2F3 LDB1 ZNF75A EIF2S1 MEIS2 TRIM25 ZNF157 VSX2 ZNF80 TAF15 SNAPC5 HMGN5 FOXP2 ZNF34 DIAPH3 BICD1 HEYL NR2F6 RUNX2 MZF1 ZBTB20 LCOR NAB1 AR NR4A1 TP63 FOXN1 SOX12 CTBP2 RBBP9 RORC NR5A2 OVOL1 TFEB CHD4 GTF3C3 FOXO1 SPIC RCOR2 CHAF1A SMARCA5 CTDP1 SAP18 ORC4 IFI35 PPIE HHEX ZNF138 HES2 ERG WWTR1 GATA5 NKX3-1 ARID2 TFAP2C TCF21 ZDHHC6 CXXC4 SIX3 CERS5 TAMM41 NT5C HOXC13 ATF1 NCOR2 SLC2A4RG ASCC2 CREB3L2 POU4F2 TBX10 PRMT5 LLGL2 FOSB POLR3D NME2 TAF4 FOXK2 SUPT7L ZNF211 HOXB3 AFDN HES1 CALML5 IRX2 CD86 SNAPC1 RSF1 HBP1 DMRTA2 GMEB2 HOXA6 ZNF513 ZNF695 NFXL1 HDAC5 ENO1 MBD4 ZNF26 ACAD8 EIF2B5 TRIP11 ZNF440 MBTPS1 HOXC10 PAK1IP1 NEUROD4 NR0B2 TBX1 NRL FOXM1 AIP ZKSCAN5 NPAS2 CELF3 POU2F2 GTF2F2 BEX1 ARID4A ILF3 JAZF1 SETD1A ELF2 NRK CBFB ZNF432 TONSL INTS12 DR1 NFE2 CTBP1 GATAD2A PPP3CB RORB HIPK1 HOXD8 ZNF213 PFDN1 GMEB1 EXTL2 COPS5 POU5F1 MDFI SOX1 STAT3 ZNF548 ZIC3 NFATC1 ZNF281 POU1F1 ZNF92 DPF2 CNOT2 HOXA5 ZNF367 E2F3 IRF7 MCM3 TCFL5 ZNF593 PPARGC1B MED12 SIRT2 NFATC4 ZNF189 SLA2 REST SOX15 HOXB7 EMX2 PAX3 IRF2 ZNF343 COPS2 AGO4 GCM1 BCL3 ZNF394 SMAD3 PITX1 ZNF626 ESR1 TIGD7 SERTAD3 ZNF174 HES6 SPIB ZDHHC3 ACTL6A ZNF558 EGR2 SFPQ EZH1 STAT5A NELFE FOXF2 SMARCA2 SUFU ZNF133 KMT2E CERS4 NEUROD1 MAF1 BHLHE41 SMARCD1 PHF21B LHX3 CREBL2 LMX1B SUPT16H THAP7 IKBKB UBP1 MED13 FHL5 DMRTA1 ZDHHC9 SP4 GLI4 PRDX3 PHF8 PRKAR1A TWSG1 EXT1 BSPRY AURKA POU3F2 ZNF35 NFIB AHR SCRT1 ZNF267 SIX6 ELF1 CEBPD EIF5A ZIC4 ERCC2 SMARCD3 TEAD2 POU6F2 RFX1 TFAP2A ZNF202 SOX17 PWP1 NKX2-8 CITED1 BRD2 NOCT CHD1 ZNF480 ZDHHC2 PML EN1 DMTF1 FUBP3 ZZZ3 NFE2L2 BATF DMRT1 USF2 GSC P2RX7 YEATS4 AGO3 MAP3K7CL BLZF1 IRX6 TLNRD1 EIF2S2 TIMELESS GATA2 FOXB1 MEOX1 PTTG1 GTF2B MLLT6 NR2F2 TP73 SCML4 HOXB9 ATF6 PHF6 NONO EIF4EBP3 TRPS1 CERS6 MEF2D RPL7 MYBL2 PHTF2 KLF6 ID1 CNOT8 RB1 EEF1G PPARGC1A NR3C2 PRRX1 RFXANK ONECUT1 TAF5L SPEN PCNA NKX2-2 JADE2 HCLS1 SNAPC2 ZNF563 NKAP TMF1 ZNF564 TIGD3 SETD2 PHC1 PCGF2 ASXL2 ZNF76 PHF5A DRAP1 TAF1C BAZ2A ZNF514 NFATC3 HESX1 EEF1B2 HIF1AN TLX2 NKX2-1 NR3C1 ZNF232 MAP2K3 SNAPC4 ATF7 PHC2 NFKBIA TCF3 NFIL3 LEF1 MECP2 ZNF143 ASXL1 ZNF768 RING1 PRRX2 TAF9B ELL3 ANKRD30A FOXN4 EIF2B1 TBX3 MYF6 GTF3C1 TSG101 ATF6B TFB2M SMARCC2 SSBP2 RXRG PFDN6 ERH NCOA7 RLIM MYNN LHX5 L3MBTL1 ZIC5 ZNF24 NUMA1 SOX13 HES7 NFE2L1 E2F2 FOXG1 FGF10 EIF2S3 TRIB3 RLF ELK4 PNRC1 SLC30A9 NFIC POU6F1 TRIM22 FOXN2 PFDN5 CSDE1 SIGIRR TCF4 PAX6 TFDP1 FOXJ1 RUNX1 ATF5 E2F7 MYPOP TCF7L1 TAF7 EBF1 ZNF449 NANOS2 SIM1 TRIM24 ZBTB26 BACH1 CDX2 NKX2-3 WT1 DUX3 ELAVL2 CERS2 ZIC2 MYC HMGB2 HOXD13 TCEA3 RRAGC ING4 MBTPS2 HOXC11 BUD31 DLX5 TLE2 ZBTB43 SLITRK4 LCORL CRABP2 SOX5 VPS36 HOXA4 NFYB PARN ZNF227 SLITRK5 EYA4 SUPT5H ZNF84 POLR1H CBX8 TEAD1 SRCAP SOX6 MRGBP NR1D2 ELL2 POU3F3 ZNF420 LHX2 ZNF485 HSD17B8 BCL6 TBXT SSBP4 TEF SERTAD1 HAT1 HOXB2 E2F4 CBFA2T3 SRF ZBTB7A ZNF596 STAT5B CBX6 HDAC1 PER2 PARP1 MTA2 SLC38A2 GABPA PAX5 RFC1 ASCL2 KDM2A ZNF83 AGR2 GTF2F1 RELB ASH1L ASH2L MAZ KAT7 ZNF655 SP140 MED8 JARID2 LZTFL1 SUPT4H1 UBN1 POLR2F IRF9 CHAF1B ZNF263 NDN EIF4G1 LITAF SLC38A6 NANOG KMT5A DNMT3B EXT2 ZNF175 EOMES ZBTB5 EN2 KLF3 ZSCAN26 ZNF223 HOXD11 HAND1 SRY ZKSCAN8 ZFP36L1 TBX2 EIF1AY MED1 MCM7 PQBP1 HEY2 GCM2 CSDC2 CDK9 CBX5 ETV5 PREB POLR2J SIX2 ZMYM2 GATA4 ZNF207 ETV3 KDM5A KLF1 STAT2 ELF3 USF1 TSC22D2 TSC22D1 RNF213 ERCC6 SHOX SNAI2 PAX8 PAX7 MLLT3 FOXD4L3 MSRB2 MYOG MEST ERCC3 SKIL DMRTC2 NFKB1 TBP FLII SOX10 ZDHHC14 HLTF POU4F1 RBFOX2 HIVEP3 CTCFL NEUROD2 PAX4 ZBTB35 BBX HMX3 BRWD1 HOXA11 ZNF19 COIL HTR7 VAMP7 ELOB ZNF79 KLF11 EXTL3 HIF1A G2E3 DMRTB1 SHOX2 MED31 ALYREF SIAH1 OTX1 SP110 ZNF135 CREM MEOX2 CREB3L3 ING2 NKX6-2 IREB2 ETF1 TP53 HOXB1 SUPT3H CDX1 ID2 TCF12 ZBTB12 POLR2H SIAH2 POU2F1 HSFY2 HTATSF1 SIX1 ASCL4 TCEA2 PRDM16 SATB2 GTF2I PHB1 VAV1 POLR1G KDM5B LHX4 ZNF639 NOTCH2 FOXA2 FOXD3 VPS25 HSF2BP SOX2 WWP1 GLI2 MSC EIF4ENIF1 KMT2C MED28 HSF4 EIF4A1 EIF4G3 HOXA9 ZNF426 MYBBP1A NR4A3 TAF13 HIF3A LMO3 IKBKG FOSL1 ZEB2 PHB2 CNOT7 ZNF85 RFXAP ZNF117 TBX15 PLAGL2

Column: 12015_2016_9662_MOESM1_ESM.xlsx-GFR-Genes_associated_with_Growth_Factor_Receptors_GFR
Caption: Growth Factor Receptors (GFR) between iPSC line ER2.2 and GR1.1. Our results (Supplemental Table **4**)  (XLSX 69 kb)
Genes (35): EGFR TGFBR2 ACVR1C IGF2R TGFBR1 ACVR2A ACVR1 BAMBI FLT4 FGFR3 NGFR FLT1 CNTFR PDGFRB KIT FGFR4 ACVR2B FGFR2 FGFR1 BMPR2 ERBB3 ACVR1B ERBB4 PDGFRA NTRK1 NTRK3 NTRK2 BMPR1A KDR MET ERBB2 BMPR1B EPOR TGFBR3 IGF1R
